Source: Rummagene, which extracts columns of genes from supplementary tables. Genes are given as human symbols even where the study used another organism, and not in the table's order.

Genes (11): CCR2, CCR4, CCR5, CCR6, CCR7, CCR9, CXCR1, CXCR2, CXCR4, CXCR5, XCR1
Column: 1471-2164-6-45.nxml--Putative_receptor
Caption: Systematic names, chromosomal locations (kb), and putative identified cognate receptors of chicken chemokines1CCR8a and/or CCR8bCCR2CCR5CCR4CCR7CCR6CCR9CXCR2CXCR13CXCR4CXCR5Unknown4CX3CR1XCR1

Paper: PMC1082905
